Paper: PMC4315316
Source: Rummagene, which extracts columns of genes from supplementary tables. Genes are given as human symbols even where the study used another organism, and not in the table's order.

Column: 1755-8794-8-S1-S4.nxml--Locus
Caption: mutations in people of different ethnic backgrounds (Table 2) and animal model studies (Table **3**)  MCPH animal modelsMCPH1CDK5RAP2ASPMCENPJSTILCEP135CEP152ZNF335
Genes (11): ASPM, CDK5RAP2, CDK6, CEP135, CEP152, CPAP, MCPH1, PHC1, STIL, WDR62, ZNF335

Column: 1755-8794-8-S1-S4.nxml--Gene
Caption: mutations in people of different ethnic backgrounds (Table 2) and animal model studies (Table **3**)  MCPH animal modelsMCPH1CDK5RAP2ASPMCENPJSTILCEP135CEP152ZNF335
Genes (11): ASPM, CDK5RAP2, CDK6, CEP135, CEP152, CPAP, KNL1, PHC1, STIL, WDR62, ZNF335

Column: 1755-8794-8-S1-S4.nxml--MCPH_genes
Caption: mutations in people of different ethnic backgrounds (Table 2) and animal model studies (Table **3**)  MCPH animal modelsMCPH1CDK5RAP2ASPMCENPJSTILCEP135CEP152ZNF335
Genes (11): ASPM, CDK6, CEP135, CEP152, CPAP, KNL1, MCPH1, PHC1, STIL, WDR62, ZNF335

Column: 1755-8794-8-S1-S4.nxml--MCPH_gene
Caption: mutations in people of different ethnic backgrounds (Table 2) and animal model studies (Table **3**)  MCPH animal modelsMCPH1CDK5RAP2ASPMCENPJSTILCEP135CEP152ZNF335
Genes (8): ASPM, CDK5RAP2, CEP135, CEP152, CPAP, MCPH1, STIL, ZNF335
